Source: Rummagene, which extracts columns of genes from supplementary tables. Genes are given as human symbols even where the study used another organism, and not in the table's order.

Genes (15): AGMAT, CNGA3, CSTPP1, DGKQ, FGFR2, HCN1, MMRN1, NTSR1, POLR1A, PTCD3, SCARB2, TBK1, TMEM175, VWA3B, XPOT
Column: v1.xml-Table_2-Gene

Paper: PMC5517103
